Paper: PMC11683253
Gene lists read by software from the paper's tables and supplementary files (Rummagene). Names were converted to human gene symbols, whatever the organism studied; row order is not kept.

Column: mmc1.docx-1-iNOS
Genes (7): CASP1, CD63, GAPDH, MRC1, NEK7, NLRP3, TSG101
